Paper: PMC9842604
Source: Rummagene, which extracts columns of genes from supplementary tables. Genes are given as human symbols even where the study used another organism, and not in the table's order.

Column: 41598_2022_26291_MOESM1_ESM.docx-1-Gene
Caption: previously identified as causative genes or genes associated with FSGS, shown in supplementary table **S1**  Supplementary Information
Genes (83): COL4A5, PMM2, MAFB, ZEB1, LMNA, SMARCAL1, ARHGAP24, MYH9, CFH, RCAN1, NUP107, ITGA3, LAMB2, E2F3, SCARB2, DGKE, COL4A4, ACSL4, LAGE3, KANK2, COQ8B, KANK1, APOL1, CTNS, OCRL, SYNPO, DAAM2, COL4A1, TPRKB, LMX1B, CRB2, ACTN4, ALMS1, FN1, NUP93, PODXL, NPHS2, UMOD, WDR19, GLA, ZMPSTE24, FAT1, TP53RK, ALG13, TTC21B, ARHGDIA, GPC5, CD2AP, MUC1, MYO1E, NPHS1, EYA1, NUP205, OSGEP, SGPL1, PAX2, AGXT, COQ2, WT1, CD151, ANLN, EMP2, NEIL1, INF2, PDSS2, CLCN5, ALG1, APOE, AVIL, MAGI2, WDR73, COL4A3, PLCE1, LAMB3, TRPC6, ITGB4, XPO5, LAMA5, FRAS1, NUP160, COQ6, CUBN, KANK4

Column: 41598_2022_26291_MOESM1_ESM.docx-4-Gene
Caption: previously identified as causative genes or genes associated with FSGS, shown in supplementary table **S1**  Supplementary Information
Genes (13): SYNPO, MYH9, PAX2, LMNA, TRPC6, FN1, INF2, LMX1B, ARHGAP24, ACSL4, ALMS1, DAAM2, ANLN
